Paper: PMC7611960
Gene lists read by software from the paper's tables and supplementary files (Rummagene). Names were converted to human gene symbols, whatever the organism studied; row order is not kept.

Column: EMS135528-supplement-Fig_5_Source_Data.xlsx-Fig_5_d-Unnamed_1; EMS135528-supplement-EDF10_Source_Data.xlsx-EDF_10-Unnamed_1
Genes (16): FZD7, TGFBR2, FZD6, CDH2, ACTA2, SNAI2, CDH1, COL1A1, DSP, EPCAM, SNAI1, TGFB1, ZEB2, CTNNB1, TGFBR1, AXL
